Paper: PMC9982073 (part 2 of 3)
Gene lists read by software from the paper's tables and supplementary files (Rummagene). Names were converted to human gene symbols, whatever the organism studied; row order is not kept.

Column: sxac086_suppl_supplementary_table_s3.xlsx-Endothelial_cells_cluster-GeneName
Caption: respectively (Padjusted < .05). A complete list of GO terms can be found in **Supplementary Table S3**  Click here for additional data file
Genes (1420): A2M, AACS, AAK1, ABCA9, ABHD17A, ABHD4, ABI1, ABI3, ABRACL, ACAP2, ACOT11, ACOT7, ACOT9, ACRBP, ACSL3, ACSL4, ACSS2, ACTR1A, ACTR2, ACVR1B, ACVRL1, ADA, ADAM10, ADAM15, ADAMTS9, ADD1, ADD2, ADD3, ADGRF5, ADGRL4, ADRM1, AFAP1L1, AFDN, AGAP1, AGPAT2, AHR, AIDA, AIF1, AK1, AKAP12, AKAP13, AKAP19, AKAP5, AKNA, AKT3, ALPK3, AMDHD2, AMN1, ANO6, ANPEP, ANTXR2, ANXA2, ANXA7, AP1B1, AP1S2, AP2A2, AP2S1, APH1A, APLN, APLNR, APOLD1, APP, ARAP3, ARF3, ARF4, ARF6, ARFGAP3, ARHGAP11B, ARHGAP17, ARHGAP18, ARHGAP24, ARHGAP27, ARHGAP28, ARHGAP29, ARHGAP31, ARHGDIA, ARHGDIB, ARHGEF1, ARHGEF12, ARHGEF15, ARHGEF3, ARHGEF9, ARID5A, ARL4A, ARL4C, ARL4D, ARMCX1, ARMCX3, ARPC1A, ARPC1B, ARPC2, ARPC3, ARPC4, ARPC5L, ARRB1, ARSG, ASAP1, ASB9, ASF1A, ASF1B, ASGR1, ASH2L, ATG16L2, ATG3, ATG4A, ATL3, ATOSB, ATP11A, ATP2A2, ATP6V0A2, ATP6V0B, AUNIP, AURKB, B3GAT3, B3GNT2, B4GALT1, BAIAP2, BCAP29, BCAR1, BCL2L1, BCL6B, BCL7B, BCLAF1, BCOR, BET1, BEX4, BGN, BIN1, BLCAP, BLOC1S3, BMERB1, BMP2K, BMPR2, BNIP2, BORCS6, BST1, BTBD10, BTBD7, BTG1, BTG2, BTK, BZW2, C12orf57, C12orf75, C16orf89, C18orf54, C1QTNF4, C1QTNF6, C8orf58, CACNG8, CALCRL, CALM1, CAP1, CAPN2, CAPZA1, CAPZA2, CARD10, CARD8, CARHSP1, CAV1, CAV2, CAVIN1, CAVIN3, CBFB, CBL, CCDC141, CCDC50, CCDC68, CCDC71L, CCDC82, CCDC85B, CCL3L3, CCM2, CCNA2, CCND1, CCNG2, CCNJ, CCNL1, CCNY, CCSER2, CD164, CD24, CD276, CD34, CD40, CD44, CD46, CD47, CD68, CD69, CD79B, CD81, CD9, CD93, CD99, CDC25A, CDC37, CDC42, CDC42BPA, CDC42BPB, CDC42EP1, CDC42EP2, CDC42SE1, CDCA5, CDH13, CDH5, CDK17, CDK9, CDKN2D, CDR2, CDR2L, CEACAM21, CEMIP2, CENPI, CENPK, CENPL, CENPQ, CENPU, CEP170, CEP55, CEP68, CFLAR, CFP, CHMP6, CHST2, CHST7, CIT, CKAP2L, CLDN5, CLDN7, CLDND1, CLEC11A, CLEC14A, CLEC1A, CLEC2D, CLIC1, CLIC4, CLIP1, CLIP2, CLK3, CLOCK, CLSPN, CLTB, CMAS, CMC2, CMIP, CMPK1, CMTM3, CMTM8, CNOT11, CNOT8, CNPY3, CNRIP1, CNTRL, COL25A1, COL4A1, COL4A2, COLEC12, COLGALT1, CORO1B, CORO1C, CORO7, CPAP, CPEB4, CPNE2, CR1L, CREB5, CREM, CRIP2, CRK, CRMP1, CRY1, CRYL1, CSRNP1, CST1, CSTB, CTBS, CTNNA1, CTSB, CTSK, CTTNBP2NL, CYB5R4, CYBA, CYFIP1, CYP1A1, CYP1B1, CYP2S1, CYRIA, CYTH1, DAAM1, DAB2, DAD1, DAP, DCAF5, DCBLD1, DCHS1, DCK, DCP1A, DDAH2, DEAF1, DERL2, DESI2, DGKH, DGKZ, DIAPH1, DIP2B, DIPK1B, DIPK2B, DLGAP4, DNAJB11, DNAJB9, DNAJC1, DNAJC10, DNAJC17, DNAJC18, DNAJC3, DNMT1, DOCK4, DOCK6, DOCK9, DOK1, DPP8, DRAM1, DRAM2, DRC8, DUSP1, DUSP2, DUSP23, DUSP7, DYNC1I2, DYNC1LI1, DYNLL1, DYNLT5, DYRK4, DYSF, E2F4, EBNA1BP2, ECM1, ECSCR, EDEM2, EDIL3, EDN1, EFHD2, EFNA1, EFNB2, EGFL7, EGR1, EHD1, EHD2, EIF1, EIF5, ELF1, ELF4, ELK3, ELMO1, ELOVL1, ELOVL5, EMCN, EML3, EMP1, EMX1, ENG, ENOPH1, ENOX1, ENTPD1, EOLA1, EPB41L2, EPHB4, EPN1, EPS15, ERCC1, ERF, ERG, ESAM, ESCO2, ESM1, ESYT1, ETS1, ETS2, ETV2, ETV4, ETV5, ETV6, EVA1B, EXOC3L1, EXOC3L2, EXOC5, EXOC6, EZR, F11R, F2R, F2RL2, FABP3, FADS1, FADS2, FAM107B, FAM110D, FAM124B, FAM162B, FAM171A1, FAM174A, FAM177A1, FAM184A, FAM219A, FAM222A, FAM241A, FAM43A, FAM78A, FAR2, FASN, FAT4, FBLIM1, FBXL7, FBXW7, FCER1G, FCN3, FDFT1, FDPS, FDX1, FERMT3, FES, FEV, FGD5, FHL3, FHOD1, FIGNL1, FILIP1, FIRRM, FKBP1A, FKBP9, FLI1, FLT1, FLT4, FMNL1, FMNL3, FNBP1, FOXJ2, FOXN3, FOXO1, FOXO3, FRMD4A, FSCN1, FUT4, FXYD5, FYN, FZD4, G3BP2, GAB1, GABARAPL1, GAD1, GADD45A, GADD45G, GALNT11, GAP43, GARRE1, GAS2L1, GAS2L3, GASK1B, GATA2, GATA3, GBGT1, GCC2, GDF3, GDI1, GDPD5, GIMAP4, GIMAP8, GIPC3, GIT1, GIT2, GJA4, GLA, GLS, GLYCTK, GMFG, GNAI1, GNAI2, GNAI3, GNB1, GNB2, GNB4, GNG11, GNG2, GNL1, GNPTAB, GOLPH3, GOLT1B, GOPC, GORASP2, GPATCH2L, GPR137B, GPR161, GPR4, GPRC5B, GPSM3, GPX1, GRAMD1A, GRAP2, GRB10, GRB2, GRK2, GRK5, GRN, GSN, GSPT1, GTF2E2, GTF2H2, GUK1, GXYLT1, GYG1, H2AC20, H3-3B, HAGH, HAPLN1, HCLS1, HDAC5, HDAC7, HEBP1, HERC1, HERPUD1, HERPUD2, HEXB, HEY1, HEY2, HGSNAT, HHEX, HID1, HIF1A, HIPK1, HJURP, HK1, HK2, HLA-C, HLA-DRB1, HLA-E, HLCS, HLX, HMBOX1, HMCES, HMGB1, HMGCR, HMGCS1, HMOX1, HOMER3, HOPX, HPCAL1, HPGD, HPS3, HSD17B12, HSPB1, HSPG2, HVCN1, HYAL2, HYAL3, HYI, ICA1, ICAM2, ICAM3, ID1, IDH2, IDI1, IDS, IER2, IFI16, IFIT3, IFITM2, IFITM3, IFNAR1, IFNGR1, IGFBP2, IGFBP4, IGFBP6, IL1R1, IL21R, IL27RA, IL32, IL6ST, ILK, IMPDH1, INF2, INKA1, INPP1, INPP5A, INSIG1, INTS3, INTS5, IPO11, IQGAP2, IQSEC1, IQSEC3, IRAK1, ISG15, ISG20, ITFG1, ITGA10, ITGA3, ITGA5, ITGA9, ITGB1, ITGB1BP1, ITIH5, ITPKB, ITPR3, ITPRID2, ITPRIPL2, ITSN2, JAG2, JAK1, JAM3, JMJD1C, JUNB, JUP, KALRN, KANK2, KANK3, KAT7, KBTBD2, KCNA5, KCNC4, KCTD15, KDR, KIF1C, KIF26A, KIF5B, KIFAP3, KIFC1, KIT, KLC1, KLF10, KLF13, KLF2, KLF3, KLF4, KLF6, KLF7, KLHL3, KLHL6, KNL1, KPNA4, KXD1, LAMB1, LAPTM4B, LAPTM5, LBR, LCP2, LDB2, LDLR, LEPR, LEPROT, LGALS1, LHFPL6, LHX1, LIMCH1, LIMD2, LIMS1, LIPG, LITAF, LIX1L, LLGL2, LMBR1L, LMO2, LONRF1, LPAR6, LPIN2, LPL, LRCH4, LRFN4, LRP10, LRR1, LRRC4, LRRC59, LRRC8B, LRRC8C, LRRC8D, LST1, LTB, LTBR, LUZP1, LYAR, LYL1, LYN, MACF1, MACO1, MAFB, MAFF, MAP1LC3A, MAP1S, MAP2K1, MAP3K11, MAP3K3, MAP4K2, MAP4K4, MAP4K5, MAP7D1, MAPK11, MAPRE2, MARCKS, MARK4, MAST4, MASTL, MAVS, MAZ, MBNL1, MBNL2, MBOAT7, MCAM, MCM10, MCMBP, MCRIP1, MDFI, MECOM, MECP2, MED10, MED15, MEF2C, MEF2D, MEIS1, MEX3B, MFNG, MGAT1, MGAT2, MGAT5, MICA, MICAL1, MICAL2, MICALL1, MIDEAS, MIS18BP1, MKI67, MLXIP, MMD, MMP14, MMP16, MMP9, MMRN1, MMRN2, MND1, MOB2, MOB3A, MPDZ, MPP1, MPV17L2, MRAP2, MRPL22, MS4A4A, MSMO1, MSMP, MSN, MSRA, MT2A, MTCH1, MTMR2, MTRF1L, MTSS1, MTURN, MTUS1, MVD, MVK, MXI1, MYADM, MYBL2, MYCT1, MYDGF, MYH9, MYL12A, MYL12B, MYO1C, MYO3A, MYO3B, MYO6, MYORG, MYOZ2, MYZAP, NAA30, NAB1, NAB2, NABP1, NAMPT, NCK1, NCOA4, NCOR2, NDEL1, NDRG1, NDUFA9, NECAP2, NECTIN2, NEK3, NES, NETO2, NFE2L2, NFIB, NFKB1, NFKB2, NFKBIA, NHERF2, NIBAN2, NID1, NIPA2, NIPSNAP3A, NKIRAS2, NME6, NMI, NOAZFP, NOL4L, NOS3, NOSTRIN, NOTCH1, NPDC1, NPFFR2, NPLOC4, NPR1, NPY, NQO2, NR1H2, NR2F2, NR4A1, NRGN, NRP2, NRROS, NSD3, NT5C3A, NT5E, NTAN1, NTMT1, NUDCD1, NUDT14, NUDT21, NUF2, NUMB, NUP50, NXT1, OBI1, OCLN, OLFM2, OLFML3, OPTN, ORAI1, OSBPL10, OSTF1, OXR1, P2RX4, P2RY1, P3H1, PAK2, PALD1, PAM, PAMR1, PAPSS2, PARVB, PBK, PBX2, PCBP1, PCDH12, PCDH17, PCTP, PCYT1A, PDCD6IP, PDCL, PDE3B, PDE4B, PDE6D, PDE8A, PDGFB, PDK3, PDXK, PDZD2, PEA15, PEAK1, PEAR1, PECAM1, PEDS1, PFN1, PGAP6, PGK1, PGP, PHACTR2, PHC2, PHF19, PHF20L1, PHKB, PHLDA1, PHLDA2, PHTF1, PIAS3, PIEZO1, PIGBOS1, PIK3C2A, PIM3, PINX1, PIP4K2A, PIP4P1, PIP5K1C, PIR, PITPNA, PITPNC1, PITPNM2, PKIG, PKN1, PKN3, PLAGL1, PLAU, PLEKHB2, PLEKHF2, PLEKHG1, PLEKHO2, PLIN2, PLK2, PLOD3, PLVAP, PLXND1, PML, PMP22, PNP, PODXL, POLR2J3, PON2, PPCDC, PPFIBP1, PPM1F, PPM1G, PPP1R15A, PPP1R16B, PPP1R18, PPP2R2A, PPP2R3C, PRC1, PRDM1, PREX1, PRICKLE1, PRKAR1A, PRKCB, PRKCH, PRKD2, PRMT2IP, PROCR, PRR14, PRRT2, PRX, PRXL2C, PSMA6, PSMD10, PSMD13, PSMD7, PSME4, PTBP1, PTH2, PTK2, PTP4A3, PTPN6, PTPRB, PTPRE, PTPRG, PTPRM, PTRH1, PXDC1, PXK, PYCARD, QKI, QPCT, QTMAN, RAB10, RAB11A, RAB13, RAB1A, RAB1B, RAB32, RAB33A, RAB35, RAB3C, RAB5A, RAB5C, RAB5IF, RAB6A, RAB7A, RAB8B, RABEP1, RABIF, RAC1, RAD51, RAD51AP1, RALA, RALB, RAMP2, RANGRF, RAP1B, RAPGEF3, RARA, RASAL2, RASGRP2, RASGRP3, RASIP1, RASL10A, RASSF1, RASSF10, RASSF2, RB1, RBFOX2, RBM42, RBMS1, RBMS2, RCAN3, RCBTB2, RCOR1, RCSD1, RDX, RECK, RECQL, REEP3, RELB, RELL2, RER1, RFK, RFLNB, RFWD3, RGCC, RGL2, RGS10, RGS17, RGS19, RGS20, RGS3, RGS5, RHEB, RHNO1, RHOA, RHOB, RHOC, RHOG, RHOH, RHOJ, RILP, RIN1, RIN2, RIPOR1, RIPPLY3, RNASE1, RNF11, RNF130, RNF14, RNF168, RNF19A, RNF217, RNF7, ROCK1, ROCK2, ROPN1L, RORA, RPN1, RPP25, RPS6KA1, RPS6KA2, RRAS, RRM2, RRP36, RTCA, RTN4, RUNX1T1, RXYLT1, RYBP, S100A3, S1PR1, S1PR3, SACS, SAMD14, SAMSN1, SASH1, SAT1, SBDS, SBF2, SCAF11, SCARB2, SCARF1, SCD, SCGN, SCLT1, SCMH1, SCML1, SCN3B, SDCBP, SDCBP2, SDCCAG8, SDE2, SEC13, SEC14L1, SEC63, SELE, SELENOK, SELENON, SELENOS, SEMA4C, SERPINB1, SERPING1, SERPINH1, SERTAD1, SESN3, SESTD1, SETD3, SFXN3, SGK1, SGK3, SGO1, SH2B3, SH2D3C, SH3BGRL3, SH3BP2, SH3PXD2A, SH3TC1, SHC1, SHCBP1, SHE, SHISA5, SHQ1, SHROOM4, SHTN1, SIGIRR, SIGLEC15, SIN3B, SIPA1, SKI, SKIL, SLC10A3, SLC16A3, SLC17A5, SLC20A1, SLC25A24, SLC25A37, SLC27A3, SLC29A1, SLC2A3, SLC35B1, SLC35D3, SLC35G2, SLC38A2, SLC39A8, SLC43A2, SLC44A1, SLC48A1, SLC66A2, SLC7A7, SLC9D1, SLITRK4, SMAD6, SMAGP, SMC2, SMIM12, SMIM24, SMIM29, SMOX, SMTN, SMURF2, SNAI1, SNCA, SNCG, SNN, SNRK, SNX14, SNX3, SNX9, SOCS3, SORBS1, SORBS3, SOST, SOX17, SOX18, SOX4, SOX7, SP5, SP6, SPAAR, SPAG9, SPC24, SPC25, SPCS3, SPEF2, SPINK4, SPNS2, SPTAN1, SPTBN1, SPTSSA, SQLE, SQSTM1, SRD5A3, SRGAP1, SRGAP2, SRGAP2B, SRGAP2C, SRSF4, SSBP2, ST3GAL4, ST6GAL1, ST6GALNAC6, ST8SIA4, STAP2, STARD3NL, STAT3, STAT5A, STAT5B, STAT6, STC1, STIL, STING1, STK10, STK17B, STMN1, STRN, STXBP1, SULT1A2, SULT1C4, SUN2, SUSD6, SV2A, SVIL, SVIP, SWAP70, SYAP1, SYNGR2, SYPL1, SYT17, SYT6, SZRD1, TACC1, TAGLN2, TAL1, TAL2, TANC1, TAOK2, TAOK3, TAPBP, TAX1BP3, TBC1D15, TBC1D4, TBK1, TBXA2R, TCF19, TCIM, TCN2, TEAD2, TEAD4, TECPR1, TEDC1, TEK, TESC, TFPI, TFPI2, TGFB1, TGFB1I1, TGFBI, TGFBR2, TGM2, TGOLN2, THBD, THSD1, THY1, TIAM1, TIE1, TIMM10B, TIMM8A, TIMP1, TIMP3, TIPARP, TIPE1, TJP2, TK1, TLE1, TLE5, TLN1, TLNRD1, TLR4, TM4SF1, TM4SF18, TM9SF2, TMBIM1, TMBIM4, TMC6, TMEM100, TMEM109, TMEM165, TMEM204, TMEM219, TMEM243, TMEM248, TMEM255B, TMEM266, TMEM39B, TMEM51, TMEM65, TMEM74B, TMEM87B, TMPO, TMSB10, TMSB4X, TNFAIP1, TNFAIP2, TNFRSF10B, TNFRSF11A, TNFRSF1A, TNFRSF1B, TNFSF10, TNFSF12, TNIP2, TNS2, TOR1A, TOR2A, TOR4A, TOX3, TP53INP2, TPM3, TPM4, TPP2, TPST2, TRAF4, TRAM1, TRIB3, TRIM24, TRIM27, TRIM38, TRIM47, TRIM8, TRIOBP, TRPV2, TSC22D1, TSC22D3, TSC22D4, TSLIG3A, TSLIG3C, TSN, TSPAN13, TSPAN14, TSPAN15, TSPAN18, TSPAN5, TSPAN9, TTC21B, TTL, TTLL5, TTN, TTYH3, TUBA1A, TUBA1B, TUBB6, TWF1, TWF2, TXNDC9, TXNIP, TXNRD1, TYMS, UBALD2, UBC, UBE2D3, UBE2F, UBE2J1, UBE2Q1, UBR3, UBR4, UBTD1, UNC13A, UNKL, USHBP1, USP1, USP31, USP48, VAMP5, VAPA, VASH1, VASP, VAT1, VAV3, VCP, VPS36, VPS37A, VPS37B, VPS37C, VPS4A, VSNL1, VWA5A, VWF, WASF2, WASHC4, WBP2, WDFY2, WDR1, WIPI1, WSB1, WWC3, WWTR1, XBP1, XIAP, XPNPEP1, YAF2, YEATS2, YES1, YWHAB, YWHAH, ZAP70, ZBTB11, ZBTB39, ZCCHC2, ZDHHC21, ZDHHC3, ZEB1, ZEB2, ZFAND2B, ZFAND5, ZFP36, ZFP36L1, ZFPM2, ZFYVE21, ZMYND8, ZNF101, ZNF451, ZNF467, ZNF521, ZNF524, ZNF598, ZNF710, ZNF792, ZNF800, ZNFX1, ZSCAN18, ZYX

Column: sxac086_suppl_supplementary_table_s5.xlsx-genecluster1-Cluster_D1
Caption: 3 clusters by consensus clustering. The genes in each cluster can be found in **Supplementary Table S5**  Click here for additional data file
Genes (1188): A2M, ABCC4, ABHD17A, ABHD4, ABL1, ACADVL, ACIN1, ACRBP, ACTC1, ACTMAP, ACTR1B, ACVRL1, ADA, ADAMTS10, ADAMTS12, ADCY4, ADD1, ADD3, ADGRA2, ADGRE5, ADGRF5, ADGRG6, ADGRL1, ADGRL2, ADGRL4, AEBP1, AFAP1L1, AFF1, AGER, AGFG2, AGO4, AGPAT1, AGRN, AHCY, AHNAK, AHRR, AIP, AKAP17A, AKAP19, AKAP8L, AKR1A1, AKT3, ALAD, ALDH9A1, ALKBH7, ALPK3, ALS2CL, AMOT, ANAPC16, ANGEL1, ANKMY2, ANKRA2, ANKRD10, ANP32A, ANPEP, ANXA11, AP1S1, AP2A1, AP2A2, APH1A, APP, APPL1, ARAP1, ARAP3, ARF5, ARGLU1, ARHGAP18, ARHGAP27, ARHGAP28, ARHGDIB, ARHGEF15, ARHGEF17, ARHGEF2, ARHGEF6, ARID3A, ARL6IP5, ARLN, ARMCX1, ARMCX3, ARMCX6, ARRB1, ARRB2, ARRDC3, ARRDC4, ART4, ART5, ARV1, ASB9, ASH2L, ASMTL, ATF6B, ATF7IP, ATG16L2, ATN1, ATP1B2, ATP2A3, ATP2B4, ATP5F1A, ATP5F1C, ATP5IF1, ATP5MC2, ATP6V0E1, ATP6V1F, ATP9A, ATRAID, ATXN7L3B, AXL, B2M, B4GAT1, BAIAP3, BAMBI, BAX, BAZ2A, BBC3, BBS10, BCAM, BCAT2, BCR, BEX1, BEX3, BEX4, BGN, BIN1, BKGD, BLCAP, BMF, BMP2, BMP6, BMPER, BMPR2, BNIP3L, BOD1, BPTF, BRI3, BRINP1, BRK1, BST2, BTAF1, BTBD2, BTK, C19orf53, C1QTNF6, C5orf24, C6orf89, CACNB3, CALCOCO1, CALCRL, CALD1, CALM1, CAMK2D, CAMLG, CARD10, CASC3, CASKIN2, CAVIN1, CBX2, CCDC69, CCDC71L, CCDC80, CCDC85B, CCM2L, CCND2, CCNG1, CCNI, CCNL2, CCNY, CD109, CD164L2, CD24, CD248, CD300LG, CD34, CD40, CD46, CD47, CD79B, CD81, CD9, CD93, CDC42EP1, CDC42EP5, CDC50A, CDH13, CDH5, CDK5RAP3, CDK9, CDKN1A, CDKN1C, CEMIP2, CERK, CGGBP1, CGNL1, CHD3, CHD4, CHMP2A, CHP1, CHST15, CHST7, CIRBP, CIZ1, CLASP1, CLCN4, CLDN7, CLEC11A, CLEC14A, CLEC1A, CLIP3, CLK1, CLSTN1, CMTM5, CNIH1, CNOT12, CNPY3, CNTFR, CNTNAP1, COA5, COL15A1, COL18A1, COL1A2, COL2A1, COL3A1, COL4A1, COL4A2, COL6A1, COL6A2, COLEC12, COMMD7, COPZ1, CORO1C, CORO6, COTL1, COX7C, CPED1, CPNE1, CPNE2, CPQ, CPSF1, CPT1C, CPXM1, CRACR2B, CRAT, CREBZF, CRELD1, CRHBP, CRIP2, CRTAP, CSDE1, CSNK2A2, CSRP2, CTDSP2, CTNNBIP1, CTNNBL1, CTNND1, CTSB, CTTN, CUEDC2, CUL7, CXXC5, CYB561, CYBA, CYP1A1, CYP1B1, CYP27A1, CYYR1, DAB2, DAB2IP, DACT3, DAG1, DAPK3, DAZAP2, DCAF7, DCHS1, DDAH2, DDB2, DDIT4, DDX17, DDX39B, DDX3Y, DDX5, DEF6, DELE1, DGAT1, DGCR6L, DIPK1B, DLG4, DLL4, DNAJC4, DNASE2, DOCK6, DOK4, DPM3, DPP7, DRAM2, DSG2, DSP, DTX3, DVL3, DYRK4, EBPL, ECE1, ECH1, ECPAS, EDN1, EEF1A1, EEF2, EFCAB14, EFEMP2, EFNA1, EFNB2, EFS, EGF, EHBP1L1, EHD3, EID1, EIF1B, EIF2S3, EIF3D, EIF3E, EIF3F, EIF3L, EIF4A2, EIF4B, ELAPOR2, ELF1, ELF4, ELK3, ELOB, EMILIN1, EML3, ENC1, ENG, ENGASE, ENO2, ENTPD4, EPAS1, EPB41, EPHB4, EPHX1, EPHX2, EPOR, EPS15, ERF, ERG, ERGIC3, ERMP1, ERP29, ESD, ESM1, EXOC3L1, F11R, F2R, F2RL2, FAM124B, FAM171A1, FAM171A2, FAM193B, FAM43A, FAM78A, FAM89A, FAM8A1, FAT4, FAXDC2, FBLIM1, FBLN2, FBXL7, FBXW5, FCER1G, FCGRT, FCHO2, FCN3, FERMT3, FES, FGD1, FGD5, FGFBP3, FGFR1OP2, FGFR3, FHIP2A, FHL3, FIG4, FKBP8, FKBP9, FLOT1, FLOT2, FN1, FNBP1, FOXC1, FOXH1, FOXN3, FOXO4, FURIN, FUT8, FXR1, FYN, GAA, GAB2, GABARAPL2, GABBR1, GABRE, GAD1, GALC, GALK1, GARRE1, GAS2L1, GATA3, GATA4, GATA5, GATAD1, GATD1, GBP4, GCA, GCNT1, GDPD3, GDPD5, GIMAP4, GIMAP6, GIMAP8, GINM1, GIPR, GJA4, GJA5, GLB1, GLUL, GM2A, GMFG, GMPR, GNAI2, GNAS, GNB4, GNS, GOLGB1, GOLPH3, GPC2, GPR107, GPR162, GPRC5B, GPS1, GPX1, GPX4, GRAMD1A, GRINA, GRK2, GRN, GSDMB, GSDMD, GSE1, GSTA4, GSTK1, H1-0, H1-10, H2AJ, H2BC12, HADHA, HADHB, HAPLN3, HECA, HEPH, HERC1, HES4, HEY1, HEY2, HGSNAT, HID1, HIF3A, HIPK2, HLA-C, HLA-E, HMGN3, HS6ST1, HSD17B11, HSD17B14, HSPA12B, HSPB1, HSPG2, HTRA3, HUWE1, ICA1, ICAM2, ID1, ID2, ID3, IFFO1, IFI16, IFNGR1, IGBP1, IGDCC3, IGF2, IGF2BP2, IGFBP2, IGFBP4, IL11RA, IL13RA1, IL1R1, IL3RA, IL6ST, ING4, INKA1, INPP5D, INPPL1, INSYN2B, INTS3, IP6K2, IQGAP2, IRF2BP2, IRF2BPL, ISYNA1, ITGA9, ITM2B, ITM2C, ITPKB, ITPR3, ITPRID2, JAG1, JAG2, JAK1, JAK3, JARID2, JTB, KAT7, KCNMB4, KCTD15, KDELR1, KDM3B, KDM5B, KDM7A, KDR, KHNYN, KIF1C, KIF26A, KIFAP3, KIT, KLF10, KLF3, KLHDC8B, KLHL24, KMT2E, KRCC1, LAMA5, LAMB2, LAMC3, LAMP1, LAMTOR4, LAPTM4A, LCP2, LDAF1, LDB1, LDB2, LDOC1, LENG8, LEPR, LEPROT, LFNG, LGMN, LGR4, LIFR, LIMCH1, LIMD2, LIMK2, LIMS1, LIN28B, LIPA, LMBR1L, LONRF3, LOXL1, LPAR6, LPCAT4, LPL, LRIG3, LRP5, LRRC4, LRRC4B, LRRN4, LTA4H, LTAP1, LTBP1, LTBP4, LTK, LUC7L3, LYL1, LZTS2, MADD, MAF, MAGED2, MAGEH1, MAML3, MAN1C1, MAP2K2, MAP3K12, MAP3K6, MAP4K2, MAP4K5, MAPK11, MAPK3, MAPK8IP3, MARCKS, MARCKSL1, MARK4, MARVELD1, MAST4, MAVS, MBNL2, MCUB, MDFI, MDK, MECOM, MED12, MEGF6, MEIS1, MEST, METTL9, MFNG, MIB2, MICALL2, MIMS2, MINK1, MKRN1, MLLT1, MMP15, MMRN1, MMRN2, MN1, MOB1A, MOGS, MPP1, MPRIP, MRAP2, MRC1, MRC2, MRI1, MRPL10, MRPL45, MT-CO1, MT-ND1, MT-ND3, MT-ND5, MT-ND6, MTIF3, MTSS1, MVB12A, MXD4, MXRA8, MYB, MYCT1, MYL6B, MYLIP, MYO15B, MYO6, MYO7A, MYORG, NAB1, NACA, NAP1L1, NAPRT, NAT14, NATD1, NAXE, NBEAL2, NBR1, NCBP2AS2, NCOA3, NCOA4, NCOR2, NDN, NDRG2, NDRG3, NDST1, NDUFB11, NDUFS2, NDUFV1, NEK3, NEK9, NEO1, NFATC4, NFKBIA, NHERF2, NHLRC3, NHSL2, NICOL1, NID1, NID2, NIFK, NINL, NIPSNAP1, NIPSNAP3A, NISCH, NKTR, NLGN2, NLRC3, NLRP1, NME3, NME4, NMRK1, NOA1, NOB1, NONO, NOP53, NOS3, NOTCH1, NOTCH3, NOTCH4, NPC2, NPDC1, NRARP, NRP1, NRROS, NSMAF, NT5E, NTRK1, NUCB1, NUDT14, NUMA1, NYNRIN, OAZ2, OGA, OGT, OIT3, OPRL1, ORAI1, ORAI3, ORMDL1, OS9, OSTF1, OTUD1, OTX2, OXA1L, PABPC1, PABPN1, PACS2, PAGR1, PALM, PAM, PAN2, PAPSS1, PAQR6, PAQR8, PBX2, PBXIP1, PCBP2, PCBP4, PCDH12, PCED1A, PCMTD1, PCMTD2, PCYOX1, PDCD4, PDGFRA, PDLIM1, PDLIM7, PEAR1, PEBP1, PECAM1, PFDN5, PFKM, PGAP6, PGGHG, PGRMC1, PHKB, PHLDA3, PHPT1, PHYKPL, PIEZO1, PIK3C2B, PIK3IP1, PIP4K2B, PIP5K1C, PJA2, PKN1, PLAGL1, PLCB2, PLCD1, PLCG1, PLD2, PLD3, PLEC, PLEKHA6, PLEKHG1, PLIN3, PLOD1, PLPP3, PLPPR3, PLTP, PLVAP, PLXND1, PMEPA1, PML, PMVK, PNISR, PNKD, PNMA1, PNMA8A, PNPLA2, PNRC1, POLR2A, POLR2G, POMT1, PPARD, PPCS, PPP1R14A, PPP1R14C, PPP1R15A, PPP6R2, PRCP, PRDX2, PRDX5, PREX1, PRKAR2B, PRKCB, PRKCH, PRKRIP1, PRMT2IP, PROCR, PROS1, PRRT2, PRX, PRXL2A, PRXL2B, PSAP, PSIP1, PSME1, PTCHD4, PTPN13, PTPRA, PTPRB, PTPRM, PTTG1IP, PWWP2B, PXDN, QKI, QPRT, RAB11B, RAB11FIP3, RAB13, RAB32, RAB3IL1, RABL6, RAC1, RACK1, RALB, RALGDS, RAMP2, RAPGEF1, RASA1, RASGRP2, RASSF2, RASSF8, RBCK1, RBFOX2, RBM22, RBM33, RBM38, RBM39, RBM5, RBMS2, RBMX, RCBTB2, RCOR2, RDX, RENBP, REPIN1, RESF1, RETREG2, RFLNB, RGL2, RGS10, RGS3, RHOBTB3, RHOG, RHOT2, RIMKLB, RIPOR3, RNASE1, RNF135, RNF146, RNF213, RNF44, RNF5, RNF7, ROBO1, RPL13A, RPL15, RPL28, RPL35A, RPL5, RPP25, RPP25L, RPS23, RPS4Y1, RRAS, RRM2B, RSRP1, RUNX1T1, RUSF1, RXRB, S100A4, S100A6, S1PR1, SALL2, SAMD1, SAMSN1, SASH1, SAT1, SAT2, SATB1, SC5D, SCAMP1, SCARB2, SCARF1, SCCPDH, SCGN, SCMH1, SCPEP1, SCRN2, SEC14L1, SEL1L, SELE, SELENBP1, SELENON, SELENOP, SELENOW, SELL, SEMA3G, SEMA6A, SEMA6B, SENP7, SEPHS2, SERINC1, SERINC5, SERPINB1, SERPINB9, SERPING1, SESN3, SETD5, SF3B1, SFRP5, SFXN3, SGSM3, SH3BGRL, SH3BP2, SH3BP4, SH3PXD2A, SH3TC1, SHANK3, SHARPIN, SHC2, SHE, SHKBP1, SIDT2, SIGIRR, SIN3B, SIPA1, SKIC3, SLC12A9, SLC16A1, SLC25A23, SLC25A29, SLC25A36, SLC25A37, SLC25A39, SLC29A1, SLC35E2B, SLC38A2, SLC44A1, SLC44A2, SLC50A1, SLC75A1, SLC9A9, SMAD6, SMAD7, SMAP2, SMARCA1, SMARCC2, SMG5, SMIM10L2A, SMTN, SMTNL1, SMTNL2, SNN, SNRK, SNRNP70, SNX3, SOST, SOX12, SOX17, SOX18, SOX4, SPATA20, SPCS3, SPIN4, SPNS2, SPTBN1, SREBF2, SRGAP2, SRPK2, SRRM2, SRSF11, SRSF5, SSBP2, SSBP4, ST13, ST6GALNAC6, STAB1, STAT2, STAT6, STING1, STOM, STX10, STX16, SULT1C4, SUMF2, SUN1, SURF1, SYNGR2, TAB2, TACC1, TAMALIN, TAOK2, TARBP1, TBC1D4, TBKBP1, TBX20, TBXA2R, TCEA2, TCEAL4, TCF7L1, TCIM, TCIRG1, TDRD10, TDRP, TECPR1, TEF, TEK, TFPI, TGFB1, TGFBR2, TGFBR3, TGM2, THOC2, THSD1, THYN1, TIA1, TIAL1, TIAM1, TIE1, TIMP3, TIPARP, TIPE1, TJP1, TLE5, TLN1, TM7SF2, TM7SF3, TMED4, TMEM101, TMEM123, TMEM129, TMEM132A, TMEM141, TMEM14C, TMEM185A, TMEM200B, TMEM204, TMEM219, TMEM245, TMEM255B, TMEM259, TMEM63A, TMEM65, TMEM69, TMEM88, TMEM9, TMEM94, TMUB2, TNFAIP2, TNFRSF1B, TNFSF10, TNIK, TNIP1, TNK2, TNRC18, TNS2, TNXB, TOMM20, TOMM7, TP53I3, TP53INP1, TPM1, TPM2, TPRG1L, TPST2, TPT1, TRAF7, TRAFD1, TRAPPC6A, TRIM8, TRIP10, TRO, TRPM4, TSC22D3, TSC22D4, TSN, TSPAN11, TSPAN13, TSPAN14, TSPAN15, TSPAN18, TSPAN9, TSR3, TTC17, TUBG2, TUG1, TULP3, TXNIP, TYK2, TYRO3, UBE2E3, UBE2H, UBE2L6, UBE2R2, UBL7, UBQLN4, UBXN1, UNC5B, UPF3A, UQCRC2, USF2, USHBP1, USP22, UTRN, VAMP3, VAMP5, VASH1, VEGFB, VPS26B, VPS28, VPS39, VWF, WASF1, WASF2, WASL, WBP1, WBP2, WDR54, WDR6, WDR86, WIPI1, WLS, WNT11, WSB1, WWTR1, XPNPEP1, YAP1, YIPF3, YJU2B, YPEL3, YPEL5, YTHDC1, ZBTB1, ZBTB4, ZC3H11A, ZCCHC24, ZDHHC20, ZER1, ZFP36L2, ZFTA, ZFYVE1, ZKSCAN1, ZKSCAN8, ZMAT2, ZMAT3, ZMYM3, ZNF117, ZNF154, ZNF160, ZNF211, ZNF362, ZNF385A, ZNF467, ZNF496, ZNF521, ZNF532, ZNF580, ZNF581, ZNF608, ZNF711, ZNF761, ZNF775, ZNF813, ZNF83

Column: sxac086_suppl_supplementary_table_s5.xlsx-genecluster1-Cluster_D2
Caption: 3 clusters by consensus clustering. The genes in each cluster can be found in **Supplementary Table S5**  Click here for additional data file
Genes (1108): AAGAB, AATF, ABCE1, ABCF1, ABRACL, ACOT7, ACTB, ACTG1, ACTL6A, ACTN1, ACTR3, ACVR1B, ADAM15, ADAM19, ADAMTS9, ADD2, ADH5, ADRM1, AFF4, AGPAT2, AHSA1, AKIRIN1, AKR1B1, ALAS1, ALDH1B1, ALDOA, ALG8, ALYREF, AMD1, AMOTL1, ANO6, ANP32E, ANXA1, ANXA2, ANXA5, ANXA6, AP1S2, AP2B1, APEH, APEX1, API5, APLN, APLNR, APLP2, APMAP, APOE, APRT, ARF3, ARF4, ARF6, ARHGAP31, ARHGDIA, ARMCX2, ARPC2, ARPC5L, ARPP19, ATAD3A, ATG4A, ATIC, ATP11A, ATP1A1, ATP1B1, ATP2A2, ATP5MC3, ATP5MK, ATP6V0B, ATP6V1D, ATP6V1E1, ATP6V1G1, AURKAIP1, AZIN1, B3GAT3, B3GNT2, B4GALNT4, B4GALT2, B4GALT5, BAG3, BANF1, BASP1, BAZ1B, BCAP31, BCAR1, BCAS2, BCAT1, BCL2L1, BCL6B, BHLHE40, BLM, BOP1, BTBD10, BUD13, BZW1, C11orf24, C1QBP, C6orf62, CA2, CAB39, CACHD1, CACYBP, CALM2, CALR, CANX, CAP1, CAPG, CAPNS1, CAPRIN2, CAPZA1, CASP3, CAVIN3, CBFB, CBX1, CCDC124, CCDC137, CCDC167, CCN1, CCN2, CCND1, CCT2, CCT3, CCT4, CCT5, CCT6A, CCT7, CCT8, CD276, CD2BP2, CD320, CDC123, CDC25A, CDC37, CDC42, CDC42BPB, CDC42EP2, CDC42SE1, CDC45, CDC6, CDCA4, CDCA5, CDCA7, CDH11, CDH2, CDK11B, CDK17, CDK2AP1, CDK2AP2, CDK4, CDR2L, CDV3, CENPB, CENPO, CENPQ, CENPV, CENPX, CFL1, CHAF1A, CHD1L, CHEK1, CHMP4B, CHPF, CHSY1, CHTF18, CIP2A, CITED2, CKB, CLIC1, CLK2, CLSPN, CLTA, CLTB, CLTC, CMTM3, CMTM6, CNN1, CNN2, CNN3, CNOT11, CNOT9, CNTNAP2, COA4, COL13A1, COLGALT1, COPS3, COQ3, COX17, COX5B, COXFA4, CRABP2, CREB3L2, CRIM1, CRMP1, CSE1L, CSNK1G2, CSRNP1, CSRNP2, CSRP1, CSTF2, CTHRC1, CTNNB1, CTPS1, CTSZ, CYB5B, CYC1, CYCS, DAD1, DAXX, DAZAP1, DBI, DBN1, DCBLD1, DCUN1D5, DDX1, DDX21, DDX23, DDX3X, DENR, DGCR8, DGUOK, DHCR24, DHX15, DHX9, DIAPH1, DKC1, DLAT, DLG5, DNA2, DNAJA1, DNAJB1, DNAJB11, DNAJB5, DNAJC10, DNAJC3, DNM1L, DNMT1, DNMT3B, DOCK4, DOT1L, DPM1, DPP3, DPYSL2, DRG1, DSCC1, DTL, DTYMK, DUSP1, DUSP16, DUSP4, DUSP5, DUSP6, DYNC1I2, DYNC2I2, DYNLL1, DYNLRB1, DYNLT1, E2F1, E2F3, E2F4, EBNA1BP2, ECM1, EDF1, EEF1B2, EFHD2, EFTUD2, EGR1, EIF1, EIF2S1, EIF3A, EIF3I, EIF3J, EIF4A3, EIF4EBP1, EIF4EBP2, EIF4G1, EIF4G2, EIF5, EIF5A, EIF5AL1, EIF5B, EIF6, ELOA, EMILIN2, EMP1, EMX1, ENDOD1, ENO1, ENOPH1, ENSA, ERH, ESAM, ETF1, ETS1, ETS2, ETV2, EXO1, EXOC3L2, EXOSC8, EXOSC9, EZH2, EZR, F2RL1, FAM219A, FAM222A, FAM32A, FANCG, FARSB, FASN, FBL, FBN2, FEN1, FGFR1, FGFRL1, FHOD1, FIGNL1, FJX1, FKBP1A, FKBP3, FLNA, FLNB, FLNC, FLT1, FMNL3, FOSL2, FOXJ2, FRMD8, FUS, FXR2, FZD7, G3BP1, G6PC3, G6PD, GADD45G, GADD45GIP1, GAP43, GAPDH, GART, GATA2, GATA6, GATAD2A, GDF3, GET3, GFI1, GFPT2, GHITM, GINS1, GINS2, GINS4, GJA1, GLO1, GLRX3, GLYR1, GMFB, GMNN, GNA12, GNG11, GNL2, GNL3, GOLIM4, GOLM1, GOT2, GPAA1, GPD2, GPR4, GPSM1, GPX3, GRAP2, GSPT1, GSR, GSTO1, GSTP1, GTF3A, GTF3C6, GTPBP4, H2AZ1, H3-3B, HAPLN1, HAS2, HAT1, HCFC1, HEG1, HHEX, HIGD1A, HK2, HLA-A, HLX, HMGB1, HMGN2, HMGN4, HNRNPA0, HNRNPAB, HNRNPD, HNRNPDL, HNRNPF, HNRNPH1, HNRNPK, HNRNPL, HNRNPM, HNRNPR, HNRNPU, HROB, HSD17B10, HSP90AA1, HSPA13, HSPA14, HSPA1A, HSPA4, HSPA5, HSPA8, HSPA9, HSPD1, HSPH1, HTATSF1, HTRA1, HYOU1, IARS1, ICMT, IDH1, IER2, IER3, IGF2BP1, IGF2R, IGFBP6, IL11, ILF3, IMMT, IPO5, IPO9, IRAK1, ISM1, ITGA5, ITGAV, ITGB1, ITM2A, ITPA, IWS1, JAM3, JPT2, JUN, JUNB, KDM1A, KHSRP, KIF5B, KIF5C, KIRREL1, KLF2, KLF6, KLHL4, KLHL6, KPNA4, KPNB1, KRT18, KRT19, KRT8, LAMC1, LAPTM4B, LARP7, LARS1, LBH, LDHA, LDHB, LHX1, LIPG, LLGL1, LMF2, LMNB1, LMNB2, LMO2, LONP1, LPCAT1, LRP10, LRP8, LRRC59, LRRC8A, LRRN2, LSM3, LSM7, LYAR, LYPLA2, MACROH2A2, MAFG, MAGEA4, MAGOH, MANF, MAP1B, MAP1S, MAP2K1, MAP7D1, MAPK1IP1L, MAPRE1, MASTL, MAT2A, MBOAT7, MCAM, MCL1, MCM10, MCM2, MCM3, MCM4, MCM5, MCM6, MCM7, MCMBP, MDC1, MEA1, MEX3B, MEX3D, MFAP1, MFAP2, MICAL1, MICAL2, MIDN, MIS18A, MLEC, MLH1, MLLT11, MMADHC, MMP14, MMP2, MMP9, MORF4L1, MPHOSPH6, MPV17L2, MRFAP1, MRPL14, MRPL15, MRPL18, MRPL3, MRPL39, MRPL47, MRPL51, MRPL54, MRPL58, MRPS15, MRPS21, MRPS34, MSH6, MSX1, MT-ATP6, MT-ATP8, MT-CO2, MT-CO3, MT-CYB, MT-ND2, MT2A, MTA2, MTHFD1, MTHFD1L, MTHFD2, MYADM, MYC, MYH9, MYL12A, MYL12B, MYL4, MYL6, MYL7, MYL9, MYO10, MYO1B, NAA15, NAA20, NAA50, NACC1, NAE1, NAMPT, NAP1L4, NARS1, NASP, NAV1, NCAPH2, NCBP1, NCLN, NDC1, NDUFA6, NDUFAB1, NDUFB6, NDUFB7, NDUFS5, NDUFS6, NECTIN2, NES, NET1, NFE2L1, NFKB2, NHP2, NIPA2, NKX2-5, NOL11, NOL7, NOLC1, NOP10, NOP56, NOP58, NPC1, NPLOC4, NPM1, NPM3, NPPB, NR4A1, NRAS, NRBP1, NSDHL, NSMF, NSUN2, NTMT1, NTS, NUAK2, NUCLEOLIN, NUDC, NUDCD1, NUDT15, NUP153, NUP188, NUP205, NUP50, NUP62, NUP85, NUP88, NUP98, NUTF2, NXT1, OAF, OAZ1, ODC1, OLFM2, ORC1, P3H2, PA2G4, PABPC4, PAICS, PAK1IP1, PAPSS2, PAQR3, PARK7, PARP1, PBDC1, PCBP1, PCDH1, PCNA, PDAP1, PDCD10, PDCD11, PDCD5, PDIA3, PDIA4, PELI1, PES1, PFAS, PFDN1, PFDN2, PFKFB3, PFKP, PFN1, PGAM1, PGD, PGK1, PGP, PHB2, PHF5A, PHGDH, PHLDA2, PI4K2A, PICALM, PIP5K1A, PITPNA, PITPNM2, PKIG, PKM, PKMYT1, PLAA, PLAU, PLEKHG5, PLEKHJ1, PLOD3, PLS3, PLXNA1, PMP22, PNN, PNP, PODXL, POGLUT3, POLA2, POLD1, POLE, POLE3, POLR2B, POLR2L, POMP, POP7, PPAT, PPIA, PPIB, PPIF, PPIL1, PPM1G, PPP1CA, PPP1R14B, PPP1R16B, PPP1R18, PPP2CA, PPP2CB, PPP4C, PPP5C, PPRC1, PRDX1, PREB, PRELID1, PRELID3B, PREP, PRKDC, PRMT1, PRNP, PRPF19, PRPF4, PRPF8, PRPS1, PRSS23, PSAT1, PSMA3, PSMA4, PSMA5, PSMA7, PSMB1, PSMB2, PSMB3, PSMB4, PSMB5, PSMB6, PSMB7, PSMC2, PSMC3, PSMC4, PSMC5, PSMD1, PSMD11, PSMD12, PSMD13, PSMD14, PSMD2, PSMD3, PSMD4, PSMD7, PSMD8, PSME3, PSMG1, PTMA, PTP4A3, PTPN1, PTPN11, PTPRG, PUF60, PUM3, PVR, PYGB, PYM1, QRICH1, QSOX1, RAB10, RAB31, RAB35, RAB7A, RAD23B, RAD51, RAD54L, RAI14, RALA, RALY, RAN, RANBP1, RARS1, RASIP1, RBM14, RBM3, RBM42, RCC2, RDH11, RECQL4, RELB, RFC2, RFC3, RFC4, RFWD3, RGL1, RGS5, RHBDD3, RHOB, RHOC, RIC8A, RMI1, RMI2, RNASEH2A, RNF11, RNF145, RNPS1, ROMO1, RPA2, RPF1, RPL10A, RPL22L1, RPL23, RPL35, RPL36, RPL36AL, RPL37A, RPL41, RPL6, RPL7, RPS15, RPS17, RPS20, RPS5, RPS6, RPS7, RPSA, RRAS2, RRM1, RRM2, RRP36, RSL24D1, RSU1, RTN4, S100A10, S100A11, SAR1A, SBDS, SCAF1, SCARA3, SDC3, SDC4, SDCBP, SDE2, SDF2L1, SDHB, SEC16A, SEC23B, SEC61A1, SEC61B, SELENOF, SELENOI, SELENOK, SELENOS, SELENOT, SEMA4C, SEMA7A, SERBP1, SERINC3, SERPINE1, SET, SF1, SF3A1, SF3A3, SF3B4, SF3B5, SFT2D1, SGK1, SGTA, SH2D3C, SH3BGRL3, SHISA5, SHMT2, SINHCAF, SKA3, SLBP, SLC1A5, SLC25A13, SLC25A24, SLC25A6, SLC27A3, SLC27A4, SLC2A1, SLC2A3, SLC2A6, SLC35B2, SLC38A1, SLC38A12, SLC39A14, SLC39A8, SLC3A2, SLC4A7, SLC6A6, SLC71A1, SLC71A2, SLC7A1, SLC7A5, SLIRP, SLTM, SMARCA4, SMARCA5, SMARCC1, SMC1A, SMC2, SMC3, SMS, SMURF2, SNCG, SNRNP200, SNRNP40, SNRPA1, SNRPB, SNRPB2, SNRPC, SNRPD1, SNRPD2, SNRPD3, SNRPE, SNRPF, SNRPG, SNU13, SOD1, SOX7, SP6, SPDL1, SPINDOC, SPP1, SPRY1, SPRY4, SRF, SRM, SRP14, SRRT, SRSF1, SRSF10, SRSF2, SRSF3, SRSF7, SRSF9, SSB, SSR2, SSR3, ST8SIA4, STIP1, STK26, STK39, STOML2, STT3A, SUB1, SUMO1, SUPT16H, SUV39H2, SYNCRIP, SZRD1, TAF13, TAF15, TAGLN, TAGLN2, TAL1, TARS1, TBCB, TCEAL7, TCEAL8, TCEAL9, TCF19, TCOF1, TCP1, TCTN3, TDG, TEAD2, TEAD4, TEDC2, TES, TFDP1, TFPI2, TGOLN2, THBD, THOP1, THRAP3, THY1, TIMM10, TIMM13, TIMM17A, TIMM23, TIMM8B, TIPIN, TLNRD1, TLR4, TM9SF3, TMBIM1, TMC6, TMED2, TMEM109, TMEM43, TMEM74B, TMPO, TMSB10, TMSB4X, TMX2, TNC, TNFAIP1, TNFRSF12A, TNFRSF21, TNNT1, TOMM34, TOMM40, TOP1, TOP2B, TOPBP1, TP53INP2, TPD52L2, TPI1, TPM3, TPM4, TPP2, TRA2B, TRAF4, TRAPPC1, TRIB1, TRIB3, TRIM24, TRIP13, TRIR, TRMT10C, TSKU, TSLIG3A, TTC1, TUBA1A, TUBA1B, TUBA1C, TUBB, TUBB2A, TUBB2B, TUBB6, TUBG1, TUFM, TWF2, TXN, TXNDC17, TXNDC9, TXNRD1, U2AF2, UAP1, UBA1, UBA2, UBE2J1, UBE2L3, UBE2M, UBE2N, UBL4A, UBLCP1, UBQLN1, UBR7, UCHL1, UGDH, UGGT1, UHRF1, ULBP2, UNC13A, UNG, UQCRH, UROD, USP1, USP10, USP14, USP39, USP5, UTP11, UTP18, UTP3, VARS1, VASP, VAT1, VCAN, VCL, VCP, VDAC1, VIM, VKORC1L1, VPS25, VRK1, WARS1, WBP11, WDR1, WDR18, WDR4, WDR46, WDR5, WDR82, WEE1, XBP1, XPO6, XPOT, XRCC5, XRCC6, XRN2, YARS1, YBX1, YEATS4, YES1, YIF1A, YKT6, YME1L1, YRDC, YTHDF2, YWHAB, YWHAG, YWHAH, YWHAQ, YWHAZ, ZAP70, ZC3H15, ZCCHC17, ZDHHC5, ZFP36, ZFP42, ZMPSTE24, ZNF146, ZNF598, ZNF710, ZWILCH, ZWINT, ZYX
